Paper: PMC8557584
Gene lists read by software from the paper's tables and supplementary files (Rummagene). Names were converted to human gene symbols, whatever the organism studied; row order is not kept.

Column: 10020_2021_Article_402.nxml--Gene
Caption: correlation coefficients between the genes in the FRGS and prognostic indexed were obtained (Table **1**)  The list of 11-Gene fibroblastic signaturesPOLR2BGAS6CRY1BCL2L1ARG1ORAI3TRAF3ZSWIM4IRF1LEMD1ACTB
Genes (11): ACTB ARG1 BCL2L1 CRY1 GAS6 IRF1 LEMD1 ORAI3 POLR2B TRAF3 ZSWIM4
